Paper: PMC7987008 (part 1 of 2)
Source: Rummagene, which extracts columns of genes from supplementary tables. Genes are given as human symbols even where the study used another organism, and not in the table's order.

Column: media-2.xlsx-2-SARS-CoV-2_interactors-Unnamed_2
Genes (183): RNF169, RPL38, FAM204A, TUBB4B, N4BP2, TPX2, TMPO, CCDC137, JUND, ZC3H11A, GTSE1, PIK3R3, FXR2, ARNT, MSL1, MKI67, UTP15, MRPS12, JUN, POLR2L, ZBTB46, PRRC2B, SLC25A11, SP2, ATAD3A, HAUS3, DNTTIP1, KDM2A, DHRS7B, TUBAL3, ABL2, SRP14, MTNAP1, CNP, ZNF768, SLC25A22, MRPS18C, MMUT, RPS3, MBD4, SLC27A4, ARMCX2, RPS11, PRPF31, SENP6, TMA16, FAM8A1, RPS5, ZNF771, KATNBL1, VPS72, CCNG1, PRRC2A, PPP1CB, KIFC1, RPS2, RPS18, MYEF2, SCAF11, SLC26A6, PDCD2, SLC25A21, GON4L, TAF9B, ZNF358, C1orf174, SENP2, TOP3A, RPL36A, MORC3, RAF1, E4F1, MRPL14, MRPS18A, SLC25A5, MEN1, SLC25A16, VEZF1, DDX19B, MRPS15, MAP7, KIF18B, TATDN2, YY1, NR2F2, LIMK2, RPS14, TSPO, MARK3, ATP5MK, TMEM120B, ZNF691, RANBP3, RPS27, KAT8, RPL23, ZNF512B, ATXN7, COIL, CHD6, MAZ, HOXC10, KDELR3, ATF3, XPOT, ZNF688, POLD3, RPS23, KLF13, ZNHIT3, TFAM, CREB1, DIMT1, BCAS3, PHC2, LAMTOR3, ZNF24, FMR1, ALS2, TBL2, CWF19L2, RPS16, FOSB, LIG3, CEP170, TAF5L, CETN1, ATP5MF, COMTD1, ZNHIT6, SLC25A6, UIMC1, ELAC2, RPL11, HSPA8, MAP7D3, ZNF391, ATF6, CNBP, MSX2, PHF6, KATNB1, RPS20, APTX, SYDE1, KBTBD6, PRMT2IP, SOX5, RELL1, FBXO11, ZC2HC1A, NFX1, SP1, ZNF48, RBM42, CREB5, CBX8, WDR76, PARP4, NEK6, URI1, MKRN2, PTDSS1, NKX2-5, CDKN2AIP, RPS25, AGPAT4, HOXB9, FOXK1, GTPBP2, ZFP42, LIPE, FXR1, TRMT1L, KATNA1, DCAF11, ZKSCAN4, WDR5, SEC61B, UTP14A, CKAP4, DDX52, PTCD2

Column: media-2.xlsx-3-SARS-CoV-1_interactors-Unnamed_2
Genes (319): RAB34, HTT, ALG1, ATAD3A, CCP110, INVS, CREB5, GDAP1, SP1, RPL11, DPY19L1, RPP30, MTX2, ENPP1, RPS2, CCDC8, DIMT1, LIMK2, SLC25A13, DMXL2, YME1L1, PHF6, SLC25A3, MKI67, TAPT1, GLCE, SH3BP4, RPL36A, CAD, PNKD, ABHD12, FBXO5, C8orf33, ABCB10, NSUN2, RPS16, GRWD1, CDCA2, SLC25A1, TIMM21, PREB, RPS20, SSR1, SPRTN, DDX23, SLC25A6, ZFPL1, ELOVL5, ATP5F1C, ATRAID, GTF3C2, RRP12, SLC25A11, NUP37, ZNF740, TATDN2, NUP153, RAB13, GNL3L, ZFP91, SLC25A16, TUBB3, VEZF1, FOXK2, SLC25A10, SYDE1, MYBBP1A, RPS15A, MTCH1, IMMT, MGST3, MKRN2, GIGYF2, RAB11FIP2, TBL2, STT3B, RFC4, SFXN2, FMR1, TUBA4A, CNP, TK1, NCAPD3, DNAJC11, HLTF, DNAJA1, ZNF592, TUBB2A, PISD, ZBTB46, ZNF664, SCO2, DHRS7B, CDC20, SEC61B, ARMCX2, SLC20A1, KIF2C, RELL1, GNL3, DIS3L, TMEM126A, RHOT1, TSPO, MAP7D1, SCD5, PRDM16, RANBP3, GPRIN1, ATP5PO, ZNF718, AURKB, NDUFA10, SLC25A33, SLC30A9, LANCL2, SCAF1, RAF1, SLC25A4, C1orf174, RCN2, DDX52, RFC1, WDR76, ATP2B1, SLC27A4, NTPCR, ZNF574, MARK3, THEM6, SLC25A19, ELAC2, POMGNT1, MICU1, SMC3, SLC25A21, NDUFAF4, SLC1A3, NUFIP1, GTF3C1, RPP25L, CDK5RAP1, JUND, SIMC1, GOLM1, MYO9B, ITM2C, MRPL53, NUMB, DIRAS1, AKAP8L, ATF6, ARAF, MRPL14, SNRPB, SRP14, PELO, TMEM33, RPS25, ZNHIT3, HOXD11, ZNF512B, POLRMT, TFAM, SALL2, TOMM22, NFXL1, FXR1, ENY2, CHD6, IQGAP3, SQSTM1, DDX39A, APOOL, ATP5MF, DPM1, TMEM223, TEFM, FASTKD5, CDK9, HSD17B12, RPS18, SLC25A15, DHCR7, TRMT1L, TIMM23, NOP58, RHOC, EIF4E2, FBXL3, PRPF8, AGK, PFKM, HEATR5B, PRKD2, RPS14, CUL2, MADD, ANAPC10, CDC25C, PTOV1, RNF5, TRMT2A, RPS23, AATF, TMEM38A, RNASEL, RPL37A, MRPL16, KEAP1, ZNF629, KAT8, ZNF655, NOC2L, COMTD1, RFC3, PNPT1, ERAL1, MBD4, TTF2, ATF1, CHCHD3, MSL1, MRPL3, CDK5, WDR5, ABCD3, SUZ12, OBSL1, SLC25A22, NDUFA9, MICOS13, LIPE, PCGF6, ABCD1, TBC1D4, MAP2K7, MAP2K3, CBR4, POM121, C1QBP, COX15, ALS2, AP2M1, NEK6, GTF3C3, ZMYND8, ATF3, NEO1, SLC25A23, CDC7, COA3, ARMCX3, RPL29, AAMP, MAD2L1, PDCD2, RPS27, TSR3, ZNF579, AKAP5, DOCK6, POLD3, NUBPL, CCNG1, SP2, TFB2M, SHB, SLC25A12, LIG3, TBP, FIS1, SLC25A5, ZNF536, COPB1, RAB18, FOSB, UQCR10, MRPS12, HADHA, RPL38, PET100, WDR75, MRPS15, UBXN8, ADCY6, PUS1, TP53, RPS11, HSD17B11, MCAT, ZNF391, SLX9, RPLP0, RPS3, LPCAT1, SP3, RPL23, ZC3H11A, CDIPT, ZNHIT6, KSR1, POP5, TRABD, BCORL1, DOLK, FAM204A, GTF2B, MAP7D3, TOE1, CHSY1, SNRNP200, SLC16A1, TUBB4B, COXFA4, PIK3R3, EXD2, WIZ, RPL21

Column: media-2.xlsx-4-MERS-CoV_interactors-Unnamed_2
Genes (282): DIRAS1, EGLN1, ENPP1, PRC1, PRPSAP1, RPS20, GUF1, GRWD1, TSLIG3A, COMMD4, C8orf33, DHX30, SYDE1, RPL34, RNF138, RPL17, ERAL1, RRS1, NUSAP1, GDAP1, RRP12, RFC4, RPA1, TAMM41, PISD, SPRTN, KLF12, MPG, RPL21, APOOL, MAPRE2, SUPT3H, RPP25L, SLC25A1, GPRIN1, CNP, RPS16, DIMT1, RAB24, TP53, RBM42, SHB, DDX1, EBF3, ZC3H15, NEO1, ESCO1, PLRG1, FYTTD1, PAXIP1, MRPS12, HTT, STAU1, HEATR5B, GTF2H3, MTR, JUND, TEFM, LUC7L3, ZBTB7A, TCOF1, PICALM, NOP2, NOP14, EXOSC10, DDX23, MKI67, ZNF483, IQGAP1, IQCB1, ATXN7, RRP7A, CKAP2L, SPTY2D1, TOP1, MRPS31, ZNF318, ALDH2, TMA16, POP4, SLC1A3, CCP110, SFXN3, PFKM, H1-2, RACGAP1, RPS19BP1, HMMR, HOXD11, NFXL1, ATF1, TOE1, RCHY1, C2CD4C, RPS23, TMEM223, SRP14, ANAPC10, GTPBP4, GTF2B, EDC3, MFN2, CREB1, PUS1, MRPL16, CNTLN, BTBD8, TSR3, EZH2, COX15, TOPBP1, DHRS7B, MRPL53, RPAP2, AATF, MYBBP1A, RPL23, TBL2, ZC3H11A, DR1, NDUFB11, RNASEL, GSK3B, SP2, CCDC137, B3GAT3, CMAS, RPL11, KIFAP3, NOSIP, CSNK1G1, MSL1, CREB5, TULP3, ATF6, PRPF31, CDC7, ACSL4, VAPB, NUMB, ZNF391, SRSF5, FBXO5, GNL3, AAMP, SLC27A4, SLC25A16, LRRC47, ATF3, HAUS5, ABCB7, UBR4, PHF6, RPL37, RPL37A, FAM204A, UTP6, RPL3, COMTD1, SART1, IFT56, TRMT1L, MT1X, ZMYM1, RBM27, ST7, RPL10A, PREB, TOMM22, JUNB, AKAP5, PAGR1, KIN, IQGAP3, UPF3B, FOXK1, RPS11, H1-10, ZNF691, TBP, RIOK2, CHSY1, C1orf174, VEZF1, RPL10, RPS5, RHOT1, NSUN2, RFC1, RPF2, VAPA, TFB1M, NUFIP1, NAA10, ABCF1, TIMM21, MTX2, RELL1, TMPO, CDKN2AIP, RAF1, DIDO1, RPL29, ELOVL5, POMGNT1, RPS2, ZNF718, HMG20A, RPS9, FIS1, TUBA4A, ARHGEF2, RAC1, MOGS, C1orf35, SEC61B, RPL18A, CYCS, ZNHIT3, RSBN1L, ABHD12, SLC25A22, SEC62, SLC25A5, MGST1, HERC5, PPIL1, EIF2S3, CDK5, POLRMT, RPL36A, ATRAID, SNTB2, KIF2C, MUS81, MGST3, PDCD11, DDX10, ZNF787, UBE2S, RPS3, ZNF852, EIF5B, DDX47, ZCCHC3, NUB1, GOLM1, PTRH1, COX6C, CDC20, THYN1, RBM28, MRM1, TAF9B, TFB2M, RPL38, KRI1, SP3, SUZ12, MSX1, TARBP1, PDCD2L, KAT8, C11orf58, GAR1, NOL7, ITPRIPL2, TFAM, FOXK2, TMEM33, ZNF121, RPS25, PTMS, TAPT1, ZFC3H1, WDR75, DNAJC11, ZDHHC18, RANBP1, MAP2K3, PDCD2, KPNA5

Column: media-2.xlsx-5-hCoV-OC43_interactors-Unnamed_2
Genes (152): TBL2, CUL2, HOXD11, TCP11L1, AKAP5, TUBB2A, ATF6, MPRIP, BAG6, ATAD1, PISD, ACTR8, BAG5, UBR5, TUBB3, RAF1, FOXG1, PAWR, WRNIP1, DIS3L, EIF4G1, HUWE1, NUP153, SLC25A6, CDC20, KIAA1671, MYO9B, NUB1, ZNF655, IQGAP3, TK1, SIMC1, KAT8, EXT1, RPF2, LTV1, EIF4G2, ZMYND8, RPS27, SLC16A2, HTT, RPL37A, SPR, POLR2A, SP2, DIS3, MAGED1, GET4, MMUT, CHSY1, TFB2M, DMXL1, DCAF10, MAP7D1, OBI1, NDUFS6, CDC7, AKAP8L, ZNF649, ATAD3A, N4BP2, ARAF, TUBB4B, FKBP15, MKI67, HSPB1, MADD, AURKB, DCAF8, CCNG1, ZNF121, AATF, POM121, SHB, COMTD1, SP1, RCN2, PCGF6, ARMCX2, HSPH1, POP4, ALS2, MAP7D3, RPL23, GTF3C2, LARP4, DNAJA1, PTPN13, DNAJB4, ENPP1, SP3, MCM3AP, YME1L1, CUL7, TMEM126A, MRPL16, RPP25L, LARP4B, WDR5, PDCD2, EDC3, KCMF1, SON, HOXA5, MYO1D, GTF3C1, TUBA1A, CDK5RAP1, UMPS, TRMT2A, AHSG, GTF3C4, NFXL1, MAP2K3, ZNF281, ETV3, EHMT2, PAPSS1, OBSL1, SMG5, RPS11, HERC5, SQSTM1, SALL2, BAG2, CCDC8, PHF8, LRCH2, ZNF391, RFC1, ZNF718, ATXN2, IRS4, PHF6, ERAL1, SYDE1, WIZ, SLC25A22, CEP170, DNTTIP2, STARD9, GNAS, ZNF300, TUBA4A, ITM2C, FOXF2, RPS27A, DNAJB1, RFC4, SLC25A1, TRIM26, UBR4

Column: media-2.xlsx-6-hCoV-229E_interactors-Unnamed_2
Genes (481): AGPAT5, POLR2A, METTL13, RPP25L, NXF1, SIMC1, ARMC6, SMU1, HDAC1, ZMYM1, DHRS13, MCMBP, MRPL4, RACGAP1, XRCC6, DHRS7B, SLC25A21, RAB24, G3BP2, KDM5B, SRSF5, RPAP2, MKLN1, DNTTIP2, EIF5B, CNOT8, ZNF787, SREBF2, MRPS2, PCGF6, PRC1, TUBA4A, SNRNP200, LIMK2, RBM28, ZNF391, DDX10, EDC3, PRAME, TARS2, POMT2, SETX, DIS3, MCAT, ZFYVE26, CPSF4, PRIM1, RPL23, G3BP1, ATF6, PCBP2, LAMTOR2, SYDE1, CEBPZ, GAR1, NEIL3, AUP1, PUS1, TRABD, DHX15, TK1, UMPS, MGST3, CCNG1, RELL1, AKAP5, RHOT1, PTPN13, OIP5, LRRC14, STAU1, HERC5, KPNA2, PIK3C2A, PIP5K1A, USP11, ZFC3H1, ARAF, NUFIP1, PRXL2A, DNAJB1, ATAD3A, RRP7A, RECQL, WDR75, DENND4C, RUVBL1, GEN1, RRP15, TRIM26, RPA1, ARHGEF2, MTR, BAG2, MLF2, NUP155, RTN4, RANBP2, TMEM33, UBR4, USP1, OBI1, KAT8, GET4, HLTF, MSI1, KDM1A, PRPF4, ZNF598, ZNF644, TUBB4B, ZCCHC3, IQGAP1, RRS1, KDM5C, UPF1, TSEN34, COX15, NOL7, TATDN2, DYNC1LI1, MAGED2, ELOVL5, ZNHIT3, DNAJB4, DDX23, GCLM, ATRAID, KRI1, BRCA2, RPS27A, EZH2, EIF2S3, TUBB2A, SACK1H, DNAJC11, KIN, RBBP8, PELO, PTRH1, SLC1A3, POLK, ABCD1, UBL4A, POP4, PET100, NUP160, PPIL1, TBP, DOLK, NEK7, MAEA, AIP, ELAC2, COXFA4, ZC3H11A, RNASEL, PHF8, SPRYD3, SLU7, RFC1, TBC1D4, DMXL2, HSPH1, FEZ2, DKC1, APBB1, HSD17B11, CDK5, BAG5, LTV1, TMEM126A, LAMC1, NUP107, KIDINS220, DCTN5, AATF, SNRPB, DDX11, TOMM22, CEP350, SCAF4, AP2M1, VMA12, SQSTM1, MED14, OPA1, NDUFA10, PAPOLG, GTF3C1, KCMF1, EXT1, ZNF212, THRAP3, LSM7, RAD51, WDR48, CCDC88A, LRIF1, USP19, CMAS, PRR14, SERAC1, NFXL1, CDC42EP1, RNF5, RBM27, RPL7L1, RSU1, CDC73, TMPO, DIS3L, SMARCAD1, NUP214, ANAPC1, ZNF318, RABGAP1, DDX24, FBXO5, NKRF, PIK3C3, BTBD8, NAA10, CPSF7, OSBPL11, SNRNP40, CHD8, UBE2S, PISD, G6PD, RRP12, CEP55, SEC16A, RNGTT, RFC4, NET1, FASTKD5, SLC25A36, MSI2, NDUFB11, BAG6, MAGED1, TBK1, CAMKK1, WDR45, RIOK1, DDX20, MIS18A, RSBN1L, EIF4G1, SUPT3H, H1-10, NOP14, PNO1, DHX30, RIOK2, KDM3B, POLR2B, CSNK2B, ATXN2, SALL2, TOE1, MRM1, NUP188, HSPA6, GATAD2B, SETD2, SLC25A5, HCFC1, HEATR6, ERAL1, PJA2, WNK1, TRMT2A, GUF1, ERLIN2, NOP9, AHSG, MCRS1, CAMK2D, AP3M1, FLYWCH1, MSL1, APOOL, STK33, DHX9, LARP4, PLRG1, N4BP2, UTP6, ZFP42, ACSL4, KEAP1, ABHD12, SECISBP2L, SLC25A1, SLC25A19, ATXN7, SCAF1, PTOV1, CTU1, MARK3, DCAF8, GSK3B, MUS81, AKAP1, SKIC2, TRMT1L, TRAPPC5, MTX2, AP4E1, TTF2, NKIRAS2, SLC25A11, AP1G1, SMCHD1, TBL2, MAGEB2, SMC1A, AFG2B, KIF2C, TIMM21, ZBTB33, GCDH, MRPL53, PRPF8, DHX37, WDR12, AP2S1, SLC25A12, CARS1, SH3BP4, MRPL20, RADX, METTL15, RPL37A, DNA2, PER1, YTHDC2, VDAC3, POLD3, TEX10, MAGEA6, GATAD2A, RAF1, CCDC47, RPF2, NOP2, DAP3, EIF3G, ROMO1, UBXN1, ZNF121, YTHDF1, TUBGCP4, ATF3, KLHL11, AKAP8L, SPTY2D1, MYCBP2, MRPL24, YME1L1, MARK2, PHF6, MRPL16, SLC25A16, HMMR, AAMP, XRN1, DGKE, MFN2, SLBP, RPL29, DIRAS1, NUP133, TARBP1, FBXL3, EBF3, CUL1, CNOT6, FIS1, CDC20, SLC25A22, HAUS6, FOXK2, MAP1S, ENPP1, SMG9, SP2, COPS6, TAF9B, AIMP1, CAD, MAP1B, DMXL1, FAM204A, PRKD2, PRPF40A, COMMD4, DIDO1, SLC25A13, KIAA0319L, POLR3A, EXOC6, MTHFSD, EXOSC10, ACTR8, RUVBL2, CPSF3, APAF1, ST7, AMFR, IMMT, CNP, ZNF852, ABCB7, SMG5, SON, MRPS31, EHMT2, DNAJA1, ARCN1, SUZ12, POM121, AP3D1, TUBB3, TUBB2B, DCTN2, SHB, IQCB1, MADD, SAMM50, ZNG1B, PTMS, ACACA, FBXO7, MAD2L1, CHSY1, GTF3C2, MORC4, CSNK2A2, BPTF, ZNF655, PRPF38B, ZNF718, ZNF691, TIMM17A, NOL11, KIF14, GNL3, SLC25A23, HDLBP, ANAPC10, U2SURP, TTLL4, DSN1, CDC7, IGF2BP3, RNF185, SPRTN, GNAS, SLC25A33, IFT56, DYNC1LI2, SLC25A6, MAPRE2, PIGX, TUBB6, IQGAP3, SMC3, CUL2, PDCD11, TARS1, TFB2M, AGPAT2, RAD50, WRNIP1, TCP11L1, SLC46A1, NCAPG2, SFXN2

Column: media-2.xlsx-7-Overlap_HighConfidence-SARS-CoV-2
Genes (37): MSX2, TMPO, ZNF768, SEC61B, SENP2, TATDN2, SP1, CREB5, PIK3R3, CCNG1, POLD3, FXR2, RPS16, WDR76, PRMT2IP, URI1, CEP170, ZNHIT6, RPS2, RPS11, ATF6, KATNBL1, RPS18, FMR1, ATF3, PRPF31, MKRN2, PRRC2A, C1orf174, MAZ, ZNF512B, TMEM120B, JUND, MKI67, VEZF1, RPL38, FXR1

Column: media-2.xlsx-7-Overlap_HighConfidence-SARS-CoV-1
Genes (41): RPS11, SLC1A3, SP2, PNPT1, MADD, SLC25A16, MAP2K3, MKI67, POLRMT, RPS2, SLC25A33, HTT, RPL38, RPL23, SP3, MGST3, CUL2, APOOL, VEZF1, MKRN2, CHSY1, ERAL1, ATF3, ITM2C, COX15, RPS16, MTX2, ATF6, DIRAS1, AKAP5, DIMT1, FMR1, SLC25A6, CCNG1, ZMYND8, TFB2M, SP1, SLC25A5, SLC25A1, CREB5, TUBA4A

Column: media-2.xlsx-7-Overlap_HighConfidence-MERS-CoV
Genes (37): RPL37A, RPS25, ATF3, RPL11, LRRC47, MT1X, PAGR1, SEC62, EIF5B, FOXK2, TOE1, STAU1, JUNB, MKI67, APOOL, SRP14, SLC25A16, AKAP5, PDCD2, ZCCHC3, EXOSC10, ESCO1, MSL1, THYN1, SPRTN, RBM28, CDC20, ARHGEF2, DIRAS1, VAPA, TARBP1, RPL29, SUZ12, FAM204A, DDX1, HMMR, RPP25L

Column: media-2.xlsx-7-Overlap_HighConfidence-hCoV-OC43
Genes (28): POM121, CEP170, SPR, BAG2, ZNF300, MADD, GTF3C2, ZNF649, RPL23, ATF6, ENPP1, MYO9B, SALL2, TUBA4A, HOXA5, UBR4, WDR5, DNAJB1, SQSTM1, BAG6, CCDC8, RPS27A, TFB2M, ATAD3A, AATF, MAP7D1, RPP25L, AHSG

Column: media-2.xlsx-7-Overlap_HighConfidence-hCoV-229E
Genes (80): POLR2A, RPP25L, GET4, MTX2, ATRAID, RTN4, ZNF718, SUZ12, SECISBP2L, AATF, MSL1, SLC1A3, ERAL1, UBR4, PRPF38B, DNAJB1, PLRG1, EBF3, UBL4A, RBM28, RRP12, ARHGEF2, BAG6, SLC25A1, EDC3, MAPRE2, RBBP8, AKAP1, SQSTM1, RPAP2, PDCD11, PISD, SP2, RIOK2, SPRTN, PJA2, NOP14, ZNF121, GNAS, HCFC1, MADD, ATXN7, DNTTIP2, IQCB1, MRPS31, ZNF212, CAMKK1, EIF5B, BPTF, AP3M1, RADX, PTOV1, SIMC1, LARP4, IQGAP3, SMCHD1, MRPL16, SMG9, STAU1, HDLBP, SYDE1, SLC25A16, LAMC1, TUBA4A, UTP6, COMMD4, AHSG, MAGED1, MRPL53, EXOSC10, HSPA6, MTR, HERC5, SON, PCGF6, ZNF391, G3BP2, CDC20, RUVBL1, MFN2

Column: media-2.xlsx-7-Overlap_HighConfidence-Unique
Genes (173): RPL38, GNAS, SLC1A3, CUL2, MRPL16, CCDC8, EXOSC10, DDX1, SP1, IQCB1, RPS16, BAG2, ZNHIT6, ATF6, SMCHD1, ATAD3A, EIF5B, SON, FAM204A, MT1X, ARHGEF2, HCFC1, THYN1, ZNF718, PDCD11, PRPF31, BAG6, SLC25A5, ATRAID, HDLBP, DIRAS1, RPS2, NOP14, LRRC47, DNAJB1, PTOV1, SPRTN, PISD, HMMR, PRMT2IP, PRPF38B, CDC20, ERAL1, POLR2A, SALL2, MAP2K3, RBM28, PCGF6, RPP25L, MSL1, CHSY1, BPTF, AKAP5, RBBP8, JUNB, SENP2, RPS18, SYDE1, RPL29, RUVBL1, VAPA, RRP12, ITM2C, CREB5, DIMT1, ENPP1, SLC25A1, SMG9, UBL4A, CAMKK1, ZNF300, MRPS31, VEZF1, CEP170, MTX2, ESCO1, PAGR1, FOXK2, AKAP1, ZNF212, WDR76, RIOK2, FXR1, FMR1, AHSG, SRP14, GET4, TATDN2, HOXA5, APOOL, LAMC1, URI1, ZNF391, PRRC2A, C1orf174, PNPT1, ZNF121, ATF3, SPR, MKI67, RPAP2, MAZ, SUZ12, MTR, ZCCHC3, FXR2, EBF3, SEC62, SIMC1, COMMD4, MAGED1, RPS11, HERC5, PJA2, KATNBL1, RPS27A, RPS25, POLRMT, ZMYND8, MADD, RTN4, MGST3, ZNF649, IQGAP3, TFB2M, ZNF768, MSX2, PIK3R3, HSPA6, AATF, SLC25A33, RPL37A, EDC3, SLC25A16, JUND, MRPL53, UBR4, STAU1, PLRG1, ZNF512B, ATXN7, RPL23, MFN2, MKRN2, COX15, MYO9B, POM121, MAP7D1, TOE1, GTF3C2, CCNG1, SQSTM1, SEC61B, WDR5, SP2, TMEM120B, POLD3, TUBA4A, RADX, LARP4, SECISBP2L, RPL11, PDCD2, UTP6, TMPO, HTT, G3BP2, MAPRE2, SP3, SLC25A6, DNTTIP2, AP3M1, TARBP1

Column: media-6.xlsx-2-SARS-CoV-2_interactors-Unnamed_2
Genes (395): PHB2, TNPO3, HERPUD1, PLD3, THEM6, GGCX, ALG10, TMEM43, SLC25A10, NETO2, ALDH1B1, YIPF6, AKAP8L, STT3A, TPRA1, CCDC167, HLA-C, ALG3, GPR137, TMEM209, TMEM161B, CMTM3, SLC6A8, SURF4, ATP2B1, UQCR10, FASTKD5, SLC7A6, CLCN5, GPAA1, ALG8, TMEM231, RNF170, NCAPD2, RAB32, SERINC3, SLC5A3, ATP2C1, COMT, DCP2, SIGMAR1, ATP5F1C, GUSB, DOP1A, ZNF81, NEK6, PDHB, RFT1, SLC10A7, PLSCR1, COL18A1, PAQR3, SERINC1, ORMDL3, SLC39A6, CLN5, XPO1, TMEM147, MBOAT2, ERLIN1, TSPAN15, TCTN3, NUP107, SLC3A2, SLC35B2, DRAM2, DNAJC11, COMTD1, SIDT2, DHRS7B, COXFA4, CHRNA5, ATP5PD, ATP1B3, SPCS3, SRD5A3, CHCHD3, MTCH2, TTC28, NUP188, TM9SF1, DIPK1B, MT-ND1, TELO2, KDELR1, SLC25A3, SMPD4, UBIAD1, WNT10B, CMTM4, RPS27A, DERL3, TMEM177, TMED9, PIGS, FADS1, DYM, ERGIC2, PPP4C, SLC7A1, SLC38A1, TPCN2, COG8, ZW10, SGCE, LAMP2, RAF1, MBOAT7, GBF1, FAR2, TMEM161A, DDOST, SV2A, VMP1, EMD, SLC67A1, POMT1, ABCC1, ALDH3A2, SLC39A14, RPS27, HS2ST1, RNF5, UBXN8, GOLT1B, PTK7, TUBA1A, SLC26A6, SLC44A5, AMFR, FAR1, ATP6AP1, MSMO1, ERGIC3, EMC10, SLC26A11, MAN2A2, HSD17B11, SLC33A1, ADCY3, ADAMTS1, REEP5, HLA-DQB1, PARL, TMUB2, TMEM109, TRAF7, TAP2, SLC25A22, AGPAT3, SAMM50, ATP8B2, COG6, SEC61A1, AGPAT4, SYNGR1, TMEM184B, PACC1, RNF185, VDAC3, DHCR7, ARL6IP5, SLC39A7, ABCD3, KIAA2013, BCL2L11, ZDHHC21, CTSD, TMEM248, CTU2, NDUFA6, MBTPS2, RIF1, CLPTM1L, ATP5F1E, RHBDD2, GPX8, SLC16A1, DPAGT1, TMEM33, ENTPD7, NDFIP2, ZNF664, TUBB, SLC1A5, ELOVL5, TM9SF3, HM13, PEX3, CHID1, SSR4, SLC30A7, CERS5, ERLIN2, TXNDC12, SLC49A4, AIG1, TUBB2B, DNAH5, TMBIM6, CEPT1, IKBKB, TMEM208, LTN1, IFNGR1, TMED5, SLC35E1, TMCO1, CSE1L, DHX32, SLC30A9, SLC7A5, YIPF3, DERL2, LPCAT3, SEL1L, LBR, FUCA2, WFS1, DHCR24, APH1A, OXA1L, GLT8D1, NDUFS8, COX16, NR2F2, TUBA1C, LMAN2L, UGGT1, TM9SF2, MICOS13, LCLAT1, UGT8, XPO5, HEATR1, AGPAT1, SLC39A3, TMEM106C, MTX2, TRAM1, SLC30A5, TOR1AIP2, ADAM9, NUP85, CLCN3, ADAM17, TM2D3, MEN1, MFSD8, RARS2, GET1, HSD17B12, LPGAT1, NUP205, TMEM87B, CDS2, IMMT, VDAC1, XPOT, SMIM7, SYS1, SP1, BRI3BP, MT-ND4, TLCD3A, MMS19, PRKDC, ZNF217, CERS1, ATP5PF, DERL1, STK36, CLGN, ATP2A2, BRI3, F2RL1, TMEM106B, NAGA, PHB1, ATP1B1, TTYH3, MAGT1, PCBP2, DNAJB12, FITM2, PTDSS1, BCKDHB, IPO7, CRELD1, ANO10, SLC33A2, MFSD11, CERS6, ATG9A, MED25, SLC25A6, CDIP1, SEC61B, TSPO, SCD, SLC25A5, FADS2, CCN1, KDELR3, NTPCR, AGPAT2, TIMM50, ARL6IP1, GCDH, FBXW9, NAT14, RPN1, UBAC2, VKORC1, MAGED1, AUP1, TMEM175, SFXN5, RTN3, NCSTN, TECR, DOCK4, SLC39A10, NRM, SLC7A8, FADS3, CLPTM1, TRIP13, SLC23A2, WLS, YIPF4, GANAB, PEAK1, INTS2, SEC11C, SPINT2, ATP5MC3, PGRMC1, NPC2, TMED2, TMEM223, XPO4, TMEM9, FNDC3B, LMAN1, NPEPPS, MON2, TM7SF3, BTAF1, RPN2, CD70, IPO9, ATRAID, SLC19A2, FANCI, C1GALT1C1, TTC14, ELOVL1, STT3B, DNAJC3, MCOLN1, CANX, FKBP10, TUBB3, ATP1A1, VKORC1L1, SLC7A11, ATF6, NXPH4, MBNL1, GHITM, TMT1B, ARV1, PTDSS2, HLA-B, SPTLC2, SLC35F5, FZD7, TMEM11, CNNM3, BRF2, EI24, TMEM97, PIGT, MT-CO2, SSR3, ATP2A3, SCARB1, SEC11A, LPCAT1, MFAP3, C5orf15, CXCR4, DAD1, VDAC2

Column: media-6.xlsx-3-SARS-CoV-1_interactors-Unnamed_2
Genes (550): NAGA, OPA1, WNT10B, SCARB1, TMEM209, SLC1A3, PRXL2A, VMP1, SLC35F5, ACP2, PGRMC1, SLC2A12, ST7, RFC3, STT3B, NAT14, PIGM, HLA-C, GPR155, NDUFA12, CLPTM1, ERGIC3, AMFR, MGST3, ITGB1, MCOLN1, POMT2, SMPD4, PRKDC, LPGAT1, MCU, AUP1, CMTM4, TMEM41A, RAB15, TPRA1, OS9, GK, B3GAT3, VDAC3, MON2, C1QBP, NXPH4, ATP5PB, ACSL1, ZW10, DERL1, EMILIN2, TMED9, TNFRSF1A, SLC25A3, ATP13A3, KDELR3, IGF2R, VMA12, IPO7, APOB, FKBP10, ABCB10, ENPP1, WRNIP1, ELOVL5, XPO6, DERL2, FADS1, C1GALT1C1, TLCD3A, EXT2, CHCHD3, COG7, DOCK4, SLC38A10, SLC1A5, NT5DC2, ITGA4, CAV1, PIGT, DDOST, ZNF146, CDC50A, ALG9, MAN2A2, IMMT, NDUFB8, ERLIN1, MAN1A1, EXOC5, TMT1A, TUBB4A, CHID1, CANX, EDEM3, SLC25A5, GLMN, SLC20A1, ERLEC1, CRELD1, TFB2M, GBF1, GOLT1B, PEAK1, EMC2, GCDH, GPC4, COG6, TMEM161A, ATP5F1C, SRD5A3, BRI3, FZD7, AGPAT1, TMEM231, APH1A, SP1, EMILIN3, NUP85, SIDT2, YIPF4, NCLN, MAP2K7, LAMP1, SLC25A22, CPD, SPINT2, STX18, NHLRC3, ADAMTS1, SLC7A11, ATP5MG, UQCRH, ARV1, M6PR, ATP1B3, SPNS1, ENTPD7, NPC1, RNF128, MANF, UBAC2, GPX8, ABCD1, FADS2, LMAN2L, NUP107, VDAC1, RANBP6, ASIC1, SLC25A1, IGF1R, DGAT1, SLC39A7, STC2, TRAM1L1, PGAP4, UGGT1, RPN1, WFS1, RMND1, ELOVL4, SLC35F2, HLA-B, SLC7A2, GBA1, CLCN3, SLIT2, PIGK, EGFL7, SLC38A1, SLC25A33, SP3, SPPL2B, SLC22A5, TMEM106B, ARL6IP1, PHB1, LPCAT3, PPIC, POLR2I, TONSL, CRTAP, SLC7A5, FOXRED2, TXNDC15, COX15, AGPAT2, DNAJC3, STT3A, VKORC1L1, RHBDD1, HEATR1, MTX2, TMEM147, SLC39A6, YIF1A, ATP1B1, CERS1, AGPAT5, BRAT1, P4HA2, ARL6IP6, ITGA5, NRM, EDEM1, NOMO1, FRRS1, GALNT1, TXNDC11, SLC6A15, HS2ST1, JTB, ADAM9, CSE1L, TCTN3, MFSD11, ZMYM1, SIGMAR1, NETO2, LMAN2, SLC75A1, SYVN1, FADS3, DNAJC11, MBOAT2, CCPG1, TMED5, REEP5, COG1, MICOS13, MAGT1, RNF170, NOP9, SEC61A2, COMTD1, TMEM11, SLC49A4, HLA-DPB1, WLS, TOR1AIP2, MGAT1, PPIB, GALNT2, SERINC1, NUS1, ATP5MC3, MTCH1, PTPMT1, XPO1, SLC35B2, CYC1, PLD6, NDUFA9, SCD, CLSTN1, ALDH3A2, C1GALT1, FAR2, TTC17, SLC39A10, PON2, CCDC167, MTCH2, SLC29A2, TMEM175, DNAJC30, F2RL1, TMEM106C, TOR1A, MT-CO2, PHB2, TNPO3, ORC4, SLC27A4, PAQR3, TMEM97, PTPN1, ABHD12, PREB, SLC1A4, NBAS, EMC1, MMS22L, UGT8, NPLOC4, TECR, PIGO, GALNT14, PIGU, BTAF1, ZDHHC21, UBXN8, ALDH1L1, CHST14, ORMDL3, VDAC2, CERS6, SLC25A17, ENDOD1, UBL4A, POFUT2, POMT1, RNF185, NDUFS2, COXFA4, MTOR, SLC39A3, SFXN5, SEC11C, GUSB, ERLIN2, CNNM3, YIPF3, CD70, CAND2, RHOT1, TIMP3, DOLK, MOGS, SLC2A1, NDUFS1, THADA, HM13, PIGN, SLC12A2, BUB1, SLC26A11, SLC29A1, AGPAT4, PIGS, SLC25A13, ANO6, XPOT, GPAA1, SYS1, IPO9, TMEM120A, ZNF81, COCH, BPNT2, ITGAV, HSDL1, SLC25A10, TTC13, GANAB, BRF2, SLC25A6, CCN1, PTDSS1, TUBGCP4, DCP2, HERPUD1, PPT1, ALG8, RPN2, SFXN4, SLC26A6, TMBIM6, RNF139, DHRS13, ATP5PD, CDIPT, KIAA2013, OTULINL, GXYLT1, SLC33A2, TM9SF1, THEM6, SEC62, SGMS1, COX16, TSPAN15, GFRA1, TMEM223, RAF1, PLD3, TRAM1, DNAJB12, SLCO4A1, TOMM22, LAMB1, BIRC6, CHPF2, PLXNA1, NDUFA7, EVI5L, B4GALT4, NDUFAF4, ERAL1, SLC7A1, APP, TELO2, STRN3, EMB, SAMM50, TMEM181, HMGCR, LRP4, LMAN1, TGFBR3, SLC30A9, TMEM41B, OXA1L, VKORC1, HLA-DQB1, QSOX1, TSPO, ATF6, PIGG, ATP5PO, SLC25A4, SV2A, TNPO1, ALG10, ATM, QPCTL, NAGLU, MT-ND1, IKBKB, PGM3, AKAP8L, ZNF740, ALG3, ABCB8, RARS2, ABCD3, DSC3, RHOT2, DNAJB14, SLC3A2, ATP5F1E, SPCS3, SOAT1, ATP1A1, DHRS7B, PLOD1, AGPAT3, DHCR7, HS6ST2, IFNGR1, TMEM33, HLA-DRB1, ATP6AP1, CERS5, FASTKD3, TMEM120B, SMIM7, MFSD8, TMEM9, UBIAD1, TM2D3, PEX3, SEL1L, SLC30A5, B4GALT7, INTS2, GLA, ROMO1, CLPTM1L, SLC7A8, DGCR2, HEXB, EMC10, TOP1, NUP205, SORT1, TRAF7, TMEM126A, ADCY3, ABCC1, SLC35E1, MSMO1, SERPINH1, SGCB, ZNG1B, SURF4, GLT8D1, DIPK1B, CIAO2B, MDN1, NDUFS3, CLGN, DNAJC16, TM9SF2, PTDSS2, PVR, ATP13A1, ATG9A, NDFIP2, TRIP13, SEC61A1, VAC14, CTSD, TMEM208, DIPK2A, HSD17B11, SLC9D1, ERGIC1, TUBA1C, IPO11, DENND11, SLC25A19, COX18, ERGIC2, TMEM165, GGCX, SLC7A6, KDELR1, RFT1, LAMC1, PLSCR1, CHRNA5, TGFBR1, RNF5, TUSC3, ATP6AP2, FAR1, FAM3A, TPCN2, TLCD1, DPAGT1, GLG1, MGAT2, DERL3, ZNF664, CHPF, ECPAS, PACC1, HAX1, VARS2, SLC9A9, NCSTN, ATP5PF, HSD17B12, RHBDD2, LAMP2, TMEM109, RIPK4, MAN2A1, SLC5A3, APLP2, GET1, RAB34, ATP2A2, SLC44A5, ATP2B1, EI24, ERP44, LEMD2, SQSTM1, LPCAT1, EMC3
